Paper: PMC10503413
Source: Rummagene, which extracts columns of genes from supplementary tables. Genes are given as human symbols even where the study used another organism, and not in the table's order.

Column: PRO-32-e4764-s001.xlsx-Sheet1-Unnamed_1
Caption: and HG. Residue ranges of structural elements of human KDs are available in Table **S1**  TABLE S1. The list of human protein kinase domains and residue ranges of their structural elements  Click here for additional data file
Genes (466): AAK1 ABL1 ABL2 ACVR1 ACVR1B ACVR1C ACVR2A ACVR2B ACVRL1 AKT1 AKT2 AKT3 ALK AMHR2 ANKK1 ARAF AURKA AURKB AURKC AXL BLK BMP2K BMPR1A BMPR1B BMPR2 BMX BRAF BRSK1 BRSK2 BTK BUB1 BUB1B CAMK1 CAMK1D CAMK1G CAMK2A CAMK2B CAMK2D CAMK2G CAMK4 CAMKK1 CAMKK2 CAMKV CASK CDC42BPA CDC42BPB CDC42BPG CDC7 CDK1 CDK10 CDK11A CDK11B CDK12 CDK13 CDK14 CDK15 CDK16 CDK17 CDK18 CDK19 CDK2 CDK20 CDK3 CDK4 CDK5 CDK6 CDK7 CDK8 CDK9 CDKL1 CDKL2 CDKL3 CDKL4 CDKL5 CHEK1 CHEK2 CHUK CILK1 CIT CLK1 CLK2 CLK3 CLK4 CSF1R CSK CSNK1A1 CSNK1A1L CSNK1D CSNK1E CSNK1G1 CSNK1G2 CSNK1G3 CSNK2A1 CSNK2A2 CSNK2A3 DAPK1 DAPK2 DAPK3 DCLK1 DCLK2 DCLK3 DDR1 DDR2 DMPK DSTYK DYRK1A DYRK1B DYRK2 DYRK3 DYRK4 EGFR EIF2AK1 EIF2AK2 EIF2AK3 EPHA1 EPHA10 EPHA2 EPHA3 EPHA4 EPHA5 EPHA6 EPHA7 EPHA8 EPHB1 EPHB2 EPHB3 EPHB4 EPHB6 ERBB2 ERBB3 ERBB4 ERN1 ERN2 FER FES FGFR1 FGFR2 FGFR3 FGFR4 FGR FLT1 FLT3 FLT4 FRK FYN GAK GRK1 GRK2 GRK3 GRK4 GRK5 GRK6 GRK7 GSK3A GSK3B GUCY2C GUCY2D GUCY2F HASPIN HCK HIPK1 HIPK2 HIPK3 HIPK4 HUNK IGF1R IKBKB IKBKE ILK INSR INSRR IRAK1 IRAK2 IRAK3 IRAK4 ITK KALRN KDR KIT KSR1 KSR2 LATS1 LATS2 LCK LIMK1 LIMK2 LMTK1 LMTK2 LMTK3 LRRK1 LRRK2 LTK LYN MAK MAP2K1 MAP2K2 MAP2K3 MAP2K4 MAP2K5 MAP2K6 MAP2K7 MAP3K1 MAP3K10 MAP3K11 MAP3K12 MAP3K13 MAP3K14 MAP3K15 MAP3K19 MAP3K2 MAP3K20 MAP3K21 MAP3K3 MAP3K4 MAP3K5 MAP3K6 MAP3K7 MAP3K8 MAP3K9 MAP4K1 MAP4K2 MAP4K3 MAP4K4 MAP4K5 MAPK1 MAPK10 MAPK11 MAPK12 MAPK13 MAPK14 MAPK15 MAPK3 MAPK4 MAPK6 MAPK7 MAPK8 MAPK9 MAPKAPK2 MAPKAPK3 MAPKAPK5 MARK1 MARK2 MARK3 MARK4 MAST1 MAST2 MAST3 MAST4 MASTL MATK MELK MERTK MET MINK1 MKNK1 MKNK2 MLKL MOK MOS MST1R MUSK MYLK MYLK2 MYLK3 MYLK4 MYO3A MYO3B NEK1 NEK10 NEK11 NEK2 NEK3 NEK4 NEK5 NEK6 NEK7 NEK8 NEK9 NIM1K NLK NPR1 NPR2 NRBP1 NRK NTRK1 NTRK2 NTRK3 NUAK1 NUAK2 OXSR1 PAK1 PAK2 PAK3 PAK4 PAK5 PAK6 PAN3 PASK PBK PDGFRA PDGFRB PDIK1L PDPK1 PEAK1 PEAK3 PHKG1 PHKG2 PIK3R4 PIM1 PIM2 PIM3 PINK1 PKDCC PKMYT1 PKN1 PKN2 PKN3 PLK1 PLK2 PLK3 PLK4 PNCK POMK PRAG1 PRKAA1 PRKAA2 PRKACA PRKACB PRKACG PRKCA PRKCB PRKCD PRKCE PRKCG PRKCH PRKCI PRKCQ PRKCZ PRKD1 PRKD2 PRKD3 PRKG1 PRKG2 PRKX PRP4K PSKH1 PSKH2 PTK2 PTK2B PTK6 PTK7 PXK RAF1 RET RIPK1 RIPK2 RIPK3 RIPK4 RNASEL ROCK1 ROCK2 ROR1 ROR2 ROS1 RPS6KB1 RPS6KB2 RPS6KC1 RPS6KL1 RSKR RYK SBK1 SBK2 SBK3 SCYL1 SCYL2 SCYL3 SGK1 SGK2 SGK3 SIK1 SIK2 SIK3 SLK SNRK SRC SRMS SRPK1 SRPK2 SRPK3 STK10 STK11 STK16 STK17A STK17B STK24 STK25 STK26 STK3 STK31 STK32A STK32B STK32C STK33 STK35 STK36 STK38 STK38L STK39 STK4 STK40 STKLD1 STRADA STRADB STYK1 SYK TAOK1 TAOK2 TAOK3 TBCK TBK1 TEC TEK TESK1 TESK2 TEX14 TGFBR1 TGFBR2 TIE1 TLK1 TLK2 TNIK TNK1 TNK2 TNNI3K TP53RK TRIB1 TRIB2 TRIB3 TRIO TSSK1B TSSK2 TSSK3 TSSK4 TSSK6 TTBK1 TTBK2 TTK TTN TXK TYRO3 UHMK1 ULK1 ULK2 ULK3 ULK4 VRK1 VRK2 VRK3 WEE1 WEE2 WNK1 WNK2 WNK3 WNK4 YES1 ZAP70
